Gene lists read by software from the paper's tables and supplementary files (Rummagene). Names were converted to human gene symbols, whatever the organism studied; row order is not kept.

Genes (29): CDCA7, CHN1, CHRNA1, CYBRD1, DCAF17, DLX1, DLX2, DYNC1I2, ERICH2, GAD1, GORASP2, GPR155, HAT1, ITGA6, MAP3K20, METAP1D, METTL8, MYO3B, OLA1, PDK1, RAPGEF4, SCRN3, SLC25A12, SP3, SP5, SP9, TLK1, UBR3, WIPF1
Column: PATH-267-347-s011.xlsx-A_GT1-2q31_amp

Genes (7): LAPTM4A, MATN3, OSR1, PUM2, SDC1, TTC32, WDR35
Column: PATH-267-347-s011.xlsx-E_NB3-Unnamed_18

Genes (29): ALDH3B1, ANO1, C11orf24, CCND1, CHKA, CPT1A, CTTN, FADD, FGF19, FGF3, FGF4, GAL, IGHMBP2, KMT5B, LRP5, LTO1, MRGPRD, MRGPRF, MRPL21, MYEOV, NDUFS8, PPFIA1, PPP6R3, SHANK2, SMIM38, TCIRG1, TESMIN, TPCN2, UNC93B1
Column: PATH-267-347-s011.xlsx-E_NB3-11q_amp

Genes (7): GATA3, KRAS, MYC, MYCN, SDC1, SOX11, TERT
Column: PATH-267-347-s007.xlsx-Amplifications-Genes_of_interest

Genes (347): ACVR1, ACVR1B, ACVR2A, AKT1, AKT2, AKT3, ALB, ALK, AMER1, ANKRD11, APC, AR, ARAF, ARHGAP35, ARID1A, ARID1B, ARID2, ARID5B, ASXL1, ASXL2, ATM, ATR, ATRX, AXIN1, AXIN2, AXL, B2M, BAP1, BARD1, BCL10, BCL2, BCL2L11, BCL6, BCOR, BLM, BMPR1A, BRAF, BRCA1, BRCA2, BRD4, BRIP1, BTG2, CARD11, CASP8, CBFB, CBL, CCND1, CCND3, CCNQ, CD274, CD70, CD79B, CDC27, CDH1, CDK12, CDK4, CDK6, CDKN1A, CDKN1B, CDKN2A, CDKN2C, CEBPA, CHD1, CHD3, CHD4, CHEK1, CHEK2, CIC, COL5A1, CREBBP, CRLF2, CSDE1, CTCF, CTLA4, CTNNB1, CUL3, CYLD, CYSLTR2, DAXX, DDX3X, DICER1, DIS3, DNAJB1, DNMT1, DNMT3A, DNMT3B, EGFR, EIF1AX, EIF4A2, ELF3, ELOC, EP300, EPAS1, EPCAM, EPHA3, EPHA7, EPHB1, ERBB2, ERBB3, ERBB4, ERCC2, ERCC3, ERCC4, ERG, ERRFI1, ESR1, ETV6, EZH2, FANCA, FANCC, FANCM, FAT1, FBXW7, FGFR1, FGFR2, FGFR3, FGFR4, FH, FLT3, FOXA1, FOXL2, FOXO1, FOXP1, FUBP1, GABRA6, GATA2, GATA3, GLI1, GNA11, GNA13, GNAQ, GNAS, GPS2, GREM1, GSK3B, GTF2I, H1-2, H1-4, H3-3A, H3-5, H3C10, H3C2, H3C3, HGF, HLA-A, HLA-B, HLA-C, HNF1A, HRAS, IDH1, IDH2, IGF1R, IKZF1, IL6ST, INPPL1, IRF2, IRF4, IRS2, JAK1, JAK2, JUN, KDM5C, KDM6A, KDR, KEAP1, KEL, KIT, KLF4, KMT2A, KMT2C, KMT2D, KNSTRN, KRAS, LATS1, LATS2, LYN, LZTR1, MAP2K1, MAP2K2, MAP2K4, MAP3K1, MAP3K13, MAPK1, MAX, MDC1, MED12, MEF2B, MEN1, MET, MGA, MITF, MLH1, MLH3, MRE11, MSH2, MSH3, MSH6, MST1, MTOR, MUTYH, MYC, MYCN, MYD88, MYOD1, NBN, NCOA3, NCOR1, NF1, NF2, NFE2L2, NKX3-1, NOTCH1, NOTCH2, NRAS, NSD1, NSD2, NTRK1, NTRK3, NUP93, PAK5, PALB2, PARP1, PAX5, PBRM1, PDCD1, PDGFRA, PDPK1, PGR, PHOX2B, PIK3CA, PIK3CB, PIK3CD, PIK3CG, PIK3R1, PIK3R2, PIM1, PLCB4, PLCG1, PLK2, PMS1, PMS2, POLD1, POLE, POLQ, POT1, PPM1D, PPP2R1A, PPP4R2, PPP6C, PRDM14, PREX2, PRKAR1A, PRKCI, PRSS1, PSIP1, PTCH1, PTEN, PTPN11, PTPRD, PTPRS, PTPRT, RAC1, RAD21, RAD50, RAD51, RAD51B, RAD51C, RAD51D, RAD52, RAF1, RARA, RASA1, RB1, RBM10, RECQL, RECQL4, RET, RHEB, RHOA, RICTOR, RIT1, RNF43, RPL22, RPL5, RPS6KA4, RPTOR, RRAS2, RUNX1, RXRA, SDHA, SDHAF2, SDHB, SDHC, SDHD, SESN2, SETD2, SF3B1, SMAD2, SMAD3, SMAD4, SMARCA1, SMARCA4, SMARCB1, SMARCD1, SMC1A, SMC3, SMO, SOCS1, SOS1, SOX17, SOX9, SPEN, SPOP, SPRED1, SPTA1, SRSF2, STAG2, STAT3, STK11, SUZ12, TAF1, TBL1XR1, TBX3, TCF12, TCF3, TCF7L2, TET1, TET2, TGFBR1, TGFBR2, TLR4, TNFRSF14, TP53, TP63, TRAF3, TRAF7, TSC1, TSC2, U2AF1, USP9X, VHL, WHR1, WT1, XPO1, ZFHX3, ZMYM2, ZMYM3
Column: PATH-267-347-s009.xlsx-Genes_exons-Gene

Genes (8): AR, ATM, BRCA1, BRCA2, CD274, PTEN, RB1, TP53
Column: PATH-267-347-s009.xlsx-Genes_full_gene_incl_introns-CDK12

Genes (19): ADGRG6, ALK, BRAF, EGFR, ERG, ETV6, EWSR1, FGFR1, FGFR2, FGFR3, KIT, NTRK1, NTRK3, PDGFRA, PDGFRB, RET, ROS1, TERT, TMPRSS2
Column: PATH-267-347-s009.xlsx-Introns-Gene

Genes (84): AKT2, ALK, AMER1, APC, APOBEC3B, AR, ARID1A, ATM, AXIN1, BRCA1, BRCA2, CCND1, CCNE1, CD274, CDK12, CDK4, CDKN2A, CDKN2B, CDKN2C, CHD1, CHEK2, CSMD1, DROSHA, EGFR, ERBB2, FANCA, FANCC, FANCD2, FBXW7, FGFR1, FLT3, FLT4, FOXA1, GPC3, IGF1R, INTS4, JUN, KDM6A, KIT, KMT2C, KRAS, LRP1B, MAP2K4, MCL1, MDM2, MDM4, MEN1, MET, MITF, MLH1, MSH2, MYC, MYCL, MYCN, NCOA3, NF1, NF2, NKX3-1, NTRK1, PAX5, PBRM1, PDE4D, PDGFRA, PIK3CA, PIK3R1, PPM1D, PRKN, PTEN, RAF1, RB1, SKP2, SMAD4, SMARCB1, SOX2, STK11, SUFU, TERT, TP53, TSC1, TSC2, VHL, WT1, WWOX, ZBTB16
Column: PATH-267-347-s009.xlsx-CNV-Gene

Genes (9): COMT, CYP2D6, DPYD, FGFR4, HOXB13, HSD3B1, NQO1, TPMT, UGT1A1
Column: PATH-267-347-s009.xlsx-Pharmacogenomics-Gene

Genes (46): ACACA, AR, ATM, BRCA1, CD79B, CDH1, CHD3, CIC, CNTNAP2, COL5A1, CTNNB1, CYP2D6, CYSLTR2, DDX10, DICER1, ERG, ESR1, EZH2, FANCA, GREM1, HLA-A, HLA-B, IGF1R, IL12RB2, KCNK10, KIF9, MGA, MTOR, MYO19, NCOR1, NPAS3, NTRK1, NTRK3, OCA2, PRKAR1A, PTEN, RB1, RBFOX1, ROR1, SEMA5A, SPTA1, STK11, SURF6, WT1, ZFHX3, ZNF180
Column: PATH-267-347-s005.xlsx-D_Open_cravat_point_mutations-Unnamed_7

Genes (26): AR, ATM, BRCA1, CD79B, CDH1, CIC, CNTNAP2, CTNNB1, CYSLTR2, DDX10, DICER1, ERG, ESR1, EZH2, FANCA, HLA-A, MTOR, NCOR1, NTRK1, NTRK3, PRKAR1A, PTEN, RB1, STK11, WT1, ZFHX3
Column: PATH-267-347-s005.xlsx-D_Open_cravat_point_mutations-Unnamed_30

Genes (23): AR, ATM, BRCA1, CD79B, CDH1, CHD3, CNTNAP2, COL5A1, CTNNB1, DICER1, EZH2, FANCA, GREM1, MTOR, NTRK1, NTRK3, OCA2, PRKAR1A, PTEN, RB1, ROR1, STK11, WT1
Column: PATH-267-347-s005.xlsx-D_Open_cravat_point_mutations-Unnamed_40

Paper: PMC12531126
